Paper: PMC11135265
Gene lists read by software from the paper's tables and supplementary files (Rummagene). Names were converted to human gene symbols, whatever the organism studied; row order is not kept.

Column: WJH-16-766.nxml-Table_2-Cholangiocarcinoma
Genes (8): PTEN, ARID1A, ECE2, KRAS, TP53, IDH1, FYN, EPPK1

Column: WJH-16-766.nxml-Table_2-Combined_hepatocellular-cholangiocarcinoma
Genes (5): TP53, KRAS, PTEN, MET, ERBB2
